Paper: PMC4912626 (part 5 of 5)
Source: Rummagene, which extracts columns of genes from supplementary tables. Genes are given as human symbols even where the study used another organism, and not in the table's order.

Column: ncomms11903-s6.xlsx-Figure_S4-Unnamed_11
Caption: Supplementary Data 1List of all genesets used in this study to perform computational analyses
Genes (1496): QKI, SLC38A5, MYZAP, CTSH, PROKR2, REEP5, PALLD, COL12A1, SLC60A1, TGFB2, ENPEP, LRP8, GJA3, NEFM, TGFBR1, PROKR1, PTGER4, FOXC2, CLIC3, LHX1, COL8A1, PAPSS2, FCMR, BMP1, CDKN2A, HOXD11, MOGAT2, ITPRIPL2, ARHGEF26, SLC35A5, BMP4, TLR2, GABRA1, RMDN1, DGAT2, SLC39A2, TBX22, MAPT, PPARG, PCDH7, KRT7, CCDC122, GOLT1A, FXYD7, TGM6, KCNJ8, IL10RB, SLC39A8, PIGR, HADH, RSPO1, GRM5, PRDM16, GABRA4, FLRT3, SEPTIN4, ZXDB, MOB3B, THBS2, TIMP4, BCHE, DUOXA1, RAB3C, BMP6, PRICKLE2, CDCP1, IFIH1, SERF1A, RBX1, CMPK1, CNTN3, PROCR, RIPPLY3, ARG2, STING1, TMLHE, COL4A2, LHX2, ABCC8, AFF4, SATB2, EHF, RSPO3, CAPN6, DOC2B, PRG4, AGBL3, KLHDC8A, GRK3, ARHGEF28, NBL1, GUCY1B1, HEBP2, RHOBTB1, CD163, ITGB1, ADAMTS6, IL17RC, TMEM215, TGM2, BCLAF1, LTBP1, DKK1, RASSF5, S100A4, TFAP2A, THBD, FST, AGR2, GP1BB, TEX15, TMCC3, CCDC28B, NCKAP5, FOSL2, TNFAIP3, TSPAN8, FADS3, PCP4, FASTKD3, MCOLN3, FBXO32, COL9A3, PEG3, ELOVL1, B3GALNT1, SLC6A1, PCDHB16, CHML, FIGN, HMGN3, NIPAL4, PLBD1, MPPED2, EEIG2, MYO1D, RBMY1A1, MEF2C, CTTNBP2, SLC41A2, PWWP3B, MGAM, TPM2, RBM24, LEPR, DLX2, SHISA3, ZBTB16, VIT, PCDH18, LRP2, TMEM200A, CUBN, STRIP2, PRR15, TINAGL1, PTPRZ1, OSMR, ADAMTS20, INHBA, NPR2, CCDC158, PTGES, S100A9, LGALS12, THSD7A, MFAP3L, DRAM1, NTS, DMRT2, TSHZ1, KCNH5, ESD, FAM149A, PKP1, HMGA2, PLAC8, PDX1, NKX2-4, APOB, RHOU, TMEM202, TLR4, EGR3, SAMD9L, CCDC159, IL33, TGFA, F3, HEPH, CNTN4, SERPINB8, IGFBP5, STYK1, NXF2, TLL1, EREG, CDH5, CRYAB, CPE, DZIP1, GRIK3, RET, PLA2G4C, SCML2, PTX3, ACAA2, ARSB, DGKK, DDAH1, FAM107A, CRIM1, CRYM, CEP350, OTOP1, GPR34, PLAUR, HDC, TBX18, WLS, COX7B2, CPQ, RUNX2, REEP3, PATJ, MAL2, PIK3AP1, TMOD3, EDN2, TANC2, PARP3, OPRM1, MBD2, LHX9, TBATA, RCN2, GHR, SH3KBP1, RNF128, TACR3, PNLIPRP2, TNFRSF18, SERPINB2, UHMK1, SOCS5, PARP8, MGLL, GABRG1, TLR3, TTR, CPEB2, PRR5L, HTRA1, NPNT, UAP1, CTTNBP2NL, CD34, HAO1, AMER2, CLASP2, ANKRD33B, CAMK2A, HOXD8, IRX5, ADCY5, ILDR2, MTMR11, TAF7L, CPNE8, POU3F3, NRIP3, RBP4, ST7, RBMS3, MEX3B, RORB, ADAMTS1, PTER, CXCL16, COL5A2, ANKRD1, LETMD1, PRDM8, SNAP91, CXCL12, SAFB, PMP22, PHF2, GREM1, TNFAIP6, ITIH5, EPAS1, CPA6, IFI44, MS4A7, PHLDB2, NRN1, RIGI, CYP26A1, CHL1, IRS4, CD86, KCND2, NOL4, TEX12, POLR2E, TCHH, CCN4, MSH3, LIMCH1, PHACTR2, FGD3, ITGA4, CACNB2, TSPAN2, HACD4, SOX17, PPP1R3D, CTSB, STEAP4, ZFPM2, RORA, HOXA9, AHNAK, PITX1, FAT4, LOX, DMRTA2, CRH, CASP14, FLT1, IL20RB, MTHFS, RHOBTB3, ALDH1A2, RAG2, KCNG1, ZFP91, ZC3HAV1, PCDHB12, HOXA5, PTGS1, AFP, COL3A1, MSC, SUOX, RGS5, SIX2, TMEM163, LY6K, ALDH8A1, ODAM, TDRD7, MARS2, IKBKE, SPATS2L, MGAT5, TCF21, SYTL4, BMAL2, FRMD3, MFSD2A, ENPP3, HIVEP3, EHD2, PLAC1, CD200, GABRG3, SLC35A2, KRT19, TPH2, EMILIN3, COL5A1, IGFBP6, COL6A3, EFNA1, VAMP8, SAMD4A, GNG12, AHRR, LTBR, CLCF1, IQUB, RIPOR2, DAB1, TRIM44, DSG2, KCNK6, MOXD1, RAMP2, ADRA2A, CD14, ADAMTS12, TEX101, JOSD2, BTN1A1, RBM44, HSD17B2, CLDN11, TNFAIP2, PLAT, BGN, PAM, VIPR1, CD38, SLC40A1, PAQR5, HOPX, TWIST1, EGR2, MEI1, CER1, CCK, ANXA10, GIMAP4, RSAD1, SH3BGR, DMRT3, FBXL7, ISL1, MAF, CCBE1, CASP8, NKX2-2, GAB2, FGG, HOXB6, ADAM2, SEL1L2, TESC, WRNIP1, TRA, IGFBP4, RBP2, SLC2A10, CDH13, LARP6, S100G, TMEM71, HOXC5, SHISA5, NFIA, SYCP2, PCSK5, HIPK2, NIPAL2, FNDC3B, RNF39, C1QL3, ZEB2, FHIP1A, SLC7A10, WNT5A, EDIL3, ZC3H12C, HOXA3, MICAL2, PRKD1, RAB32, SCUBE2, CHN2, HOXD13, MBOAT1, COQ10A, CCDC89, HOXC6, NDN, APLNR, KCTD14, CLCN5, CTHRC1, CXCR6, MMP12, LOXL2, ANGPTL2, BMP2, FBN1, ANAPC10, ENAM, DAP, FRZB, GPR85, MSX2, CH25H, SCGB1A1, DAAM2, RGN, RBM11, MASP1, NFE2L3, FGL2, KALRN, CERS3, GATA6, PLSCR2, PF4, CBX4, SH3PXD2B, ATP8B1, PPBP, MYL7, TIMP3, DMKN, ADGRG6, PPM1H, ARHGEF5, SRGN, RUNX3, ID3, FHL1, HMCN1, SRR, FGF7, TMEM108, GFRA2, CD53, STX17, HRH1, PDGFD, LGALS2, SPIN2A, KIDINS220, RSAD2, TTC6, CLIP1, CFTR, ABCC12, PTBP3, PAG1, GPR171, SPATA16, RAB27B, KCNF1, TKTL2, TRIM62, LRRK2, RABGAP1L, ESR1, ASZ1, PPP1R3B, LXN, DKK2, PAQR9, ADAD1, PIGH, LATS2, CD55, TSPAN12, HOXB2, TSLP, FILIP1L, CHURC1, MXD4, QRFPR, GALNT4, NKTR, ADGRA1, ATP1B4, DLX1, MYRIP, CADM2, LRRC3, MNX1, FRAS1, SH3RF2, HOXB13, CTSS, CCKAR, SPACA1, LUM, TMPRSS2, SLC18A2, MUC1, PIWIL2, ETV3, ARHGAP20, TNRC18, PLA2G4A, EPHA3, NUDT6, PTH1R, ARPP21, PDLIM4, TBC1D24, HNF4A, MEF2A, INPP5F, NPY5R, TNC, NEDD4L, RAB11FIP5, PTPN13, AJAP1, RAPGEF3, RSPO2, HOXB9, VCAM1, NOL3, CMPK2, RASGRF1, FMN1, TNNT3, SPHKAP, ARHGDIB, FGF10, CCN1, SOX6, GABRA5, ANK2, PRRX1, SERINC5, SLC36A4, CPXM2, TFPI, TFEC, MATN4, LMNA, HOXC10, ASAH2, LHFPL2, ATF3, BNC2, C1S, IGSF11, ST8SIA6, PARD6B, DBNDD2, ADORA1, TIMP2, FAM20C, EMP2, ASB17, OLR1, ATXN7, SLC16A7, IRF4, GREB1L, HOXA11, CSF1R, HOXC4, SGPP2, SENP7, DCLK1, JAZF1, SERPINH1, FBLN5, CBX8, C1QTNF3, FAM163A, PLCE1, LANCL3, NKX1-2, FLRT1, CD40, ARFGEF1, FOXF1, TMEM144, TC2N, CHRDL1, TNS4, ALG9, HAND2, GDNF, GADD45G, MEGF9, TES, MYO5B, GRAMD1C, MORC4, ABLIM1, ATP6V0D2, IGF1, CHSY3, PRSS35, CXCL1, SFMBT2, B3GALT1, TNFRSF11B, SPRR1A, CLEC4E, CYP2R1, PKDCC, GSN, TENT5C, LAMA4, TNIK, WNT16, FOXQ1, ACTA2, MGP, IFI27L1, DMWD, COL25A1, PTK6, CDKN2B, LAMC1, QSOX1, MID2, SLC16A9, GLIPR1, MYOF, NR2F2, PLEKHG3, BMP8B, HAND1, ARX, SGMS2, GPRC5C, NRK, SLC6A14, FAM174B, TGFBR3, UPK1B, GPC4, PLAGL1, TRPC6, CDK14, VTCN1, NIPSNAP3A, TBXT, RNF217, AR, VOPP1, KCNA1, PTPRB, ARHGEF33, ELOC, SEMA6D, EZH1, ST8SIA1, CXCL3, LRRC4C, TSHZ3, PLA2G2D, AXL, H1-2, EPHX4, ELAVL1, IL1RAP, VSIG1, ST3GAL6, EBF1, PPP2R2B, LYPD6B, MAEL, MLKL, CD3G, SMARCA2, ATXN1, FHDC1, ISG20, CCL17, PTPRM, TOR1AIP1, COQ8A, WNT11, LMBR1, HPGD, EPHA5, APH1B, EGFR, GRK4, NHSL2, RFTN1, NR2F1, CGRRF1, CLDN23, MCC, RIPK3, PHLDA1, REEP1, LYN, EFNB1, LRRC8E, SYNPO2, LAMA1, SEC16B, CCDC80, GPR155, ASB5, DRC4, CXCL5, SLC7A2, CLDN6, KCTD1, OAF, TIAM2, EHHADH, VAV3, SLC25A24, ADAM8, TBR1, PRKG2, HOXC8, XIAP, WNT8B, STK31, ACER1, SYNPO, SLC4A4, BICC1, RGS2, TLCD3A, USP18, GSTK1, FGF2, NPTX1, LYPD6, MAL, ZXDA, FUCA2, CLEC6A, NRG1, LY96, VGLL3, SLC1A1, GFI1, SHE, LAD1, EN2, OSR2, PRSS23, WDR4, ALX3, SCARA3, SCYL2, MSMB, B4GALNT2, CLMP, GCNT3, CD82, PIP5K1B, CRYGD, ZDHHC2, GEM, STRA6, CYP24A1, ABHD3, AKAP5, PLEKHA6, KRT28, LRRC8C, PGA5, UBE2L6, P2RY14, VDAC1, SLC22A4, ZFHX4, LCP1, ITGB8, TPCN1, SPATA17, BARX1, CIB2, MAP3K5, SRSF12, ISLR2, AMOT, COL4A1, OSBPL6, SURF4, SPANXN4, KCNQ5, IFNAR2, SERPINB5, KCNK2, SNCA, CD24, EFEMP1, CDX2, BMP2K, HOXB3, KRT6B, FGD4, ZBTB4, TMSB10, PLSCR4, FUT4, DUOXA2, PCNX2, MUC13, WIF1, ITGBL1, RAB20, RASEF, TBC1D8B, TBX15, COG5, TLCD4, COBLL1, IRS1, ADGRA2, TMEM82, BHMT, GALNT12, ARSJ, GRIA3, CTDSPL, SGPP1, CITED1, GNG11, TNS1, COL1A1, MPEG1, CAMK2N1, TTLL7, MEIS1, RERG, RASSF4, SEL1L3, CD80, PAX9, PGLYRP1, RIN3, PROK2, FRK, SYNPR, TDRD1, DCDC2, PYY, FOXA1, GATA2, RAB37, NECTIN1, TBX5, SGCB, GPNMB, IRF2, CDH18, ATP6V1C2, SYCP1, ERRFI1, CYBRD1, GALNTL5, PARVA, NPPB, LHFPL6, BOLL, DSP, ENDOD1, MAMDC2, CRTC3, GRP, CADPS2, TMEM45B, DUS4L, MPZL3, GALNT3, RCAN1, CLTRN, TENT5A, SPOCK1, TCAF1, ID4, CASP1, PARM1, MBP, FAM184B, PDZRN3, THSD4, RAB6B, SERPINB9, HOXA2, IGF2, PIK3R1, CALHM6, FAM3B, PAQR8, IFNGR2, DLK1, ERGIC1, MFSD6, ST6GALNAC5, CYP7B1, FABP4, EOMES, MAGEE1, TMEM125, CTSC, ASPA, SLC22A6, TMEM200C, ATP11A, DSC2, WNT4, SEMA3D, PODXL, MYOZ2, PDGFRB, ZIC1, SPACA6, REM1, ABAT, TTC28, PHF14, CAMK4, S100A3, RNASEL, FAM110C, MAP3K8, LRPAP1, PRLR, FZD6, PLAU, SPTLC2, RBM47, FSTL5, NOSTRIN, ELMOD1, TRANK1, EVA1A, MCUR1, SLC44A1, ENPP1, ABCC3, ANXA1, SLC44A3, PHOX2B, PLXNC1, ANTXR2, ANO3, CSGALNACT1, RIPK1, CACNA2D1, IER3, CXCL11, MACC1, CD83, HIVEP1, KRT8, SH3TC1, ANKRD44, TSC22D2, POLR1A, FBP2, GREM2, TMEFF2, PIP, CREBZF, LHX8, NR2E1, FHL2, L3MBTL3, NXPE4, ASB13, SHOX2, HPSE, GPR50, CHRNA5, GNAL, TPH1, FBLN2, DPY19L3, LMX1B, RHOJ, IL1R1, BMP5, BIN1, NRG2, COL11A1, CXCL14, CAV2, SLC25A31, NFIX, ACP3, GALNT13, MTHFD2L, MLEC, CASP12, GPR39, MAP6, PLEK, ST3GAL1, CBFA2T3, KDELR3, PLCXD3, RNF180, ZDHHC14, CX3CL1, BHMT2, VWC2, SLC12A1, PAX3, EML1, SPOCK3, GATA3, CNKSR2, HS6ST2, PDE5A, TRPA1, SLC28A3, PIEZO2, DDR2, C3AR1, ALCAM, MYL3, GPC6, TEX11, ASPN, AQP8, SLCO2A1, EYA4, AFF2, ACVR2A, SLC35D3, OAZ3, EDNRA, KRT18, CAV1, APP, HOXD9, PPP1R16B, SPARC, LGMN, FOXD2, PTGFR, HMX1, TBC1D2B, VAX2, NKD1, SH3BP5, IL1RAPL2, DUSP4, ADRB1, ADCY7, FGF3, ERP27, TBX1, FOXD1, TFAP2E, SLC2A13, EN1, ANXA3, TIMM10B, SOX8, LPAR3, GSTA2, PCDH8, CAVIN2, DCP2, SYCE1, NGF, PTPRC, ATRNL1, SYNPO2L, RDH10, LGALS9, TRAF5, ZBTB46, SYT16, CDC50B, PABIR1, MCUB, CALHM5, AACS, KLHL29, GRB14, DNAJA4, CCL2, ACKR3, CYP1B1, TM4SF1, ST7L, NR4A2, SLC13A5, NIPAL1, COLEC12, FRMPD1, B4GALNT1, CPM, HKDC1, CDH11, AP1S2, MATN2, FOXG1, POGK, LY6H, SERPINA7, ETS1, HMGCS2, RGS10, IFIT1, SLC7A14, NRIP1, TPBG, SOX7, DCP1A, SMOC2, P4HA3, FOSL1, BEND5, FLI1, MYO6, MBNL3, LHCGR, FXYD3, HOXC13, RETREG1, DSC3, EXOC3L4, CREB3L2, MOGAT1, CAP2, NT5C1B, CLIC5, SIM2, AQP1, LRRC52, ARID5B, PENK, CXCL10, LRATD1, PIGX, CHST1, LAMC2, ALX1, MEP1B, OTULINL, SMAP1, SLITRK6, RNF182, CCDC68, ARR3, SYTL2, METRNL, DTNA, BACE2, GASK1B, TDRD5, TBX20, HCRTR1, TRAM1L1, HOXA10, ACTR1B, TGFBI, PDE10A, OLIG2, NTF3, CLU, MSL3, OTX1, SYT1, GPR146, COL4A5, MSRB3, SNX24, ABHD5, EGFLAM, ALDH1A1, HOXD1, AFAP1L2, HOXA4, SCARF2, PLA2G7, GATA4, GNGT1, PCDH17, AMN, NPAS3, HERC6, ZYG11B, FLACC1, LTBP2, GYG1, COL1A2, ACSS2, LPAR1, RANBP3L, PLD1, PRKCA, SLITRK4, PAPPA, C1QB, CD44, NFATC1, PKIB, GSTA3, SEMA3C, GLRB, PTGER2, SLC4A2, ALPG, UBE2J1, MPZL2, APOBEC2, HMX2, CALB1, EBF3, TGFB1I1, NAGPA, CHST8, CEBPA, ARHGAP24, FOXA2, ADGRG2, IKBIP, RGS20, LZTFL1, HOXD4, ANXA5, ARHGAP6, CHRNA4, EXPH5, RNF17, CDC42EP1, DUSP8, MEGF10, DIRAS2, AAGAB, FNDC4, TBX3, GAS6, PTPN20, SMPDL3A, TMEM150C, SOX9, RAB3IL1, NFKBIE, IDO1, NTN4, TEC, SMR3A, PDGFRA, PKIA, HPCAL4, CSRP1, CHST11, CCDC141, MYLK, PLEKHH2, CPD, CCND2, RGS16, CHPF2, CD93, EIF4E3, DKK4, RUNX1, NRP1, TNNT2, SFXN3, FOXC1, GATB, DUSP10, ACTG2, HMX3, DKKL1, TMEM59L, NPL, ELFN1, FAM114A1, LCK, PTGER3, FLVCR2, ANGPT1, GULP1, ADAM10, NPAS2, TERB1, ABCA1, REM2, QPCT, CNTN1, KLB, CXXC4, CLEC1A, CLIC6, LCE1F, RTP4, PON2, CTNND2, GALNTL6, FOXF2, PLA2G12B, HNF1B, FLRT2, UBASH3B, ANXA4, LAMB1, SLCO3A1, IL1RN, PRKAR1B, SYNE1, EMX2, GREB1, FAM135A, TRPV1, CFAP57, TGFBR2, BMI1, NKAIN4, ADGRL3, ELK3, CSF1, MET, TUFT1, OSBPL5, LRRK1, TACSTD2, PPARGC1A, PREX2, UBAP2L, DAB2, SP8, UPP2, TMEM140, PRAME, ACTA1, MYT1L, BAG2, RASGRP3, LTA, GLIS3, SCNN1A, HSD11B2, B3GNT3, VWA2, BMPER, TCF7L2, HS3ST1, GSC, HOXD10, BST1, IL6, SLIT3, IGFBP1, IL36R, TFPI2, LMO1, PCDH19, STBD1, RFLNB, SLC30A4, GATM, KLF6, KRTAP9-3, TAC1, CACNA1D, ADAMTS3, ADAMTS9, CXADR, IL13RA1, NT5E, KCNE3, CARD6, NUCB2, CYP4X1, THY1, CALCR, SPIC, HTR4, PCGF5, NPHS2, OIT3, NEBL, UBE2H, MBD5, TBC1D5, VNN1, NTSR2, MEIS2, THSD7B, CYS1, CHST15, BACH2, EPHA4, PMEPA1, NAV1, RBP1, NOX4, GPX2, APCDD1, LIPG, ORM1, CAMK2D, CCL7, ITGA1, ALDH1A3, OPHN1, RAB38, LY6S, DPP4, F13B, LPP, NEDD9, PTPRD, PTGS2, ZFHX3, CDH17, CD28, GCNT1, POSTN, CMTM3, STARD10, BRI3BP, BCL2

Column: ncomms11903-s6.xlsx-Figure_S4-Unnamed_12
Caption: Supplementary Data 1List of all genesets used in this study to perform computational analyses
Genes (150): TTYH1, PRTG, ZCCHC18, RBP7, AOC3, PRDM1, LRP1, ZNF568, WDR76, NAV2, AHI1, SPRED2, MLANA, PLA2G1B, FGF18, NNAT, NRN1L, PATL2, PRDM10, DBF4, TUBGCP5, CPSF6, ANKRD35, KLHL10, GNA14, ODAD4, ARHGAP39, RPS6KB1, DMD, HBP1, NEUROD1, LRRIQ4, WDR33, NMNAT2, CFAP263, PDCL2, SBF2, CEP89, CABP4, MIPOL1, XKR5, FERMT3, ADHFE1, TRIM63, ELAVL4, CPSF4L, SUPT20H, HSF2BP, GYS1, ACCSL, MEST, PIBF1, DPYS, EED, BRCC3, CDK12, PLEKHA4, STT3A, PAX6, LIN28B, PPM1K, PLXDC1, TULP2, CASP3, ASXL2, DDX60, HOOK1, PITPNC1, PREPL, KLF12, DHDH, FUT9, NQO2, PECAM1, CTXN3, SYT11, GFRA1, TTN, CHD9, SOX12, CEMIP2, HORMAD1, PLEKHA1, MEIOB, CLYBL, LPAR4, ARL4A, INA, SEMA3E, TSTD1, ZFP2, HCK, FGF17, SLAIN1, ZIC5, MYO1F, USP50, DDX3Y, GLI1, PML, LTB, PLEKHA7, ACTN3, UTY, INSM1, CALML4, TLK1, NRSN1, TEKT1, PHTF2, FLYWCH2, USP11, SFI1, TEX14, ABCC5, WAS, DRC9, MYB, NANOS1, COXFA4L2, XPO4, KCNIP2, FBXL3, GPT2, F2, DNAJC5G, FGF1, LDHC, GUF1, ZC3H6, DNAAF4, PPM1N, GDAP1L1, SGIP1, DYNC2I2, CAPN3, PIWIL4, FOXP1, AIM2, ATP1A3, GBP2, GNGT2, MSI2, ARHGEF7, ZCCHC4, LRRC31, BCL11A, MARCHF11, SARM1, TRIM67

Column: ncomms11903-s6.xlsx-Figure_S4-Unnamed_13
Caption: Supplementary Data 1List of all genesets used in this study to perform computational analyses
Genes (92): USP50, NCAM1, PRKD1, RUNX1T1, ANKS1B, NEXN, PAX6, ENPP2, DDX3Y, TMEM74, HDAC9, ZEB1, CALML4, DNAJC5G, FOXP1, INSM1, JAKMIP2, SEMA3E, LTB, PNLIP, FGF18, LRRN1, TEK, SGIP1, FGF1, LPAR4, DNER, ADGRD1, F2, PM20D2, TRIM67, UTY, PLEKHA1, HHIP, GLCCI1, ZEB2, TRPC1, GBP3, RAB39B, CDH9, CABP4, ARHGAP39, MEST, PTN, RIMS1, GBP2, TTN, THAP2, MLANA, PRKG1, ANKRD35, TNNC2, TTYH1, RPUSD2, MEIOB, MTX3, HERC6, WAS, MYB, EFHC2, LEFTY1, ARHGAP33, ACTN3, TTPA, CDADC1, NAA11, MAGOHB, NAP1L5, TRIM36, GNA14, EYA1, PATL2, MYO1F, NAV2, NEUROD1, FGF17, TLK1, PLCXD1, PDCL2, SMTNL1, PRTG, PAK3, TBX21, NXF3, USP26, KRT12, PIWIL4, DDX60, RNF122, SLC27A2, TBC1D9, OGFRL1

Column: ncomms11903-s6.xlsx-Figure_S4-Unnamed_14
Caption: Supplementary Data 1List of all genesets used in this study to perform computational analyses
Genes (95): ZEB1, UNC45B, SLC27A2, ACCSL, LPAR4, KLHL10, CCDC47, BRCC3, NCAM1, PIWIL4, ZDHHC11, NRN1L, MCF2, SYT4, AIM2, NXF3, DNAJC5G, HEXIM2, GDAP1L1, CFAP263, MYB, RPUSD2, SEMA3E, PAPOLB, USP36, CEACAM20, DHDH, MYOM2, CABP4, DPYS, PIBF1, TTN, LEFTY1, DMD, EED, SFI1, FGF1, FBXL3, CCDC85A, AQR, BCL11A, ELAVL4, FLCN, TKTL1, BPTF, ENPP2, ARL4A, NNAT, ETAA1, TLK1, UBTFL1, STC2, WAS, FOXP1, PDCL2, PM20D2, CCDC125, CTXN3, LDHC, MEIOB, GNA14, HORMAD1, MED1, CCL1, GBP2, KLF12, HHIP, FZD2, USP50, DDX60, ENPP3, SGIP1, INSM1, ATG2B, TRIM67, CDK12, THEM5, FGF17, LTB, PLEKHA1, CAPN3, PNLIP, NAV2, ETV1, PREPL, RUNX1T1, NEUROD1, MYO1F, DRC9, SMTNL1, FERMT3, ZIC5, PAX6, RCBTB2, LSM6
